Paper: PMC9860114
Source: Rummagene, which extracts columns of genes from supplementary tables. Genes are given as human symbols even where the study used another organism, and not in the table's order.

Column: main.nxml--Gene
Caption: a ViiA 7 Real-Time PCR System (Thermo Fisher). The primers used are listed in **Table 1**  List of qRT-PCR primersHNF1aFOXA3PROX1GATA4HNF4AAATALBCYP3A4POU5F1UBE3CFGL1RPL21EEF2RPL13RPS6EIF3F
Genes (15): PROX1, EEF2, ALB, RPL13, SERPINA1, FOXA3, UBE3C, HNF4A, RPL21, POU5F1, FGL1, RPS6, CYP3A4, GATA4, EIF3F
